Source: Rummagene, which extracts columns of genes from supplementary tables. Genes are given as human symbols even where the study used another organism, and not in the table's order.

Genes (156): ACTRT3, ADCY8, AHI1, ANKRD46, ANPEP, ARL3, ASGR1, ASPNAT, ATP2A3, BEND5, BORCS5, BPIFB6, BTG3, C11orf16, C1GALT1C1, C1QL2, C1orf162, C2CD4A, C9orf72, C9orf85, CALHM3, CCDC30, CCDC59, CCDC62, CD58, CEP57L1, CFAP141, CFAP263, CFAP418, CHRM1, CIMAP2, CNGA1, COL11A2, COL8A2, CRLF3, CSF1R, CXCL12, CXCR5, DCAF4L1, DGCR6L, DISP3, DNAH6, DORIP1, EIF1AY, EMID1, EML5, ENPP5, ENTPD8, EVA1B, EXD3, EXOC6B, FAM227A, FGFBP3, FPGT, FSIP1, FZD1, GALNT5, GBGT1, GKAP1, HES3, HGFAC, HHLA2, HINT3, HOXD10, HS3ST6, IFNL1, IGIP, IL13, IL17D, IL7R, ITIH5, KBTBD13, KCNT1, KDM7A, KIAA0040, KIF25, KLHDC7B, KRABD4, KRT33B, KRTAP5-3, LAIR2, LHFPL4, LIM2, LLPH, LMOD1, LMX1A, MAGEL2, MAP3K13, MBOAT1, MED18, MOK, MOS, MPIG6B, NDUFA6, NES, NHLRC1, NINJ2, NPBWR2, NTF3, NUDT13, OR2G3, OR6C76, OR9Q1, OSMR, OSTM1, PGM2L1, PLA2G7, PLAC8L1, PLEKHA3, PNPLA5, PPP1R2C, PRDM16, PRLH, PRR19, PRR23A, PTGDR2, PUS10, PVALEF, RARRES2, RFESD, RP2, RRM2, RYR1, SFMBT2, SFTPD, SGTB, SPDYE3, SPPL2C, SPRED3, SSC4D, ST3GAL5, STAT3, STEAP1, SYNE3, TAS2R20, TDG, TEKTIP1, TENM2, TLE2, TMEM37, TMEM98, TMIE, TNFAIP3, TRANK1, TREML2, TYW5, UBE2O, WIF1, XKR7, YRDC, ZBTB25, ZBTB43, ZDHHC22, ZNF443, ZNF527, ZNF697
Column: oncotarget-06-38695-s002.docx-0-Gene_symbol
Caption: to be significantly downregulated (P < 0.01) and 84 genes upregulated (P < 0.01); (**Supplementary Table S3**)

Paper: PMC4770730
